Paper: PMC11111076
Source: Rummagene, which extracts columns of genes from supplementary tables. Genes are given as human symbols even where the study used another organism, and not in the table's order.

Column: pgen.1011273.s015.xlsx-Supplementary_Table_9-Unnamed_6
Genes (25): CTNNB1, DCDC1, EYS, FLT1, FOXP4, GABRB1, GRID2, HERC2, ITPR1, MMP15, NCAM1, PDE6G, PLCB1, PPP1R12A, PSEN2, RAD23B, SH3YL1, SLC24A4, SLC35G2, SLC45A2, SLC47A1, TMCC2, TPCN2, WNT7B, ZFPM2
